Paper: PMC7762041
Gene lists read by software from the paper's tables and supplementary files (Rummagene). Names were converted to human gene symbols, whatever the organism studied; row order is not kept.

Column: genes-11-01459.nxml--Polymorphisms
Genes (9): ACVR1B, PTK2, MSTN, CNTF, COL1A1, TRHR, HIF1A, NOS3, FTO
